Source: Rummagene, which extracts columns of genes from supplementary tables. Genes are given as human symbols even where the study used another organism, and not in the table's order.

Genes (15): ANG, C9orf72, CHCHD10, DCTN1, FUS, HNRNPA1, OPTN, PFN1, SOD1, SQSTM1, TARDBP, TBK1, TUBA4A, UBQLN2, VCP
Column: 41582_2020_Article_434.nxml--Unnamed_0
Caption: Approximately **1**  Genes known to be associated with ALSGeneC9orf72SOD1TARDBPFUSMAT3HNRNPA1OPTNUBQLN2SQSTM1TBK1VCPDCTN1ANGPFN1CHCHD10TUBA4A

Paper: PMC7747476
